Gene lists read by software from the paper's tables and supplementary files (Rummagene). Names were converted to human gene symbols, whatever the organism studied; row order is not kept.

Genes (6): ASPM, NOS2, NPC1, IGF1R, ENO2, STAT4
Column: 41598_2024_62296_MOESM2_ESM.xlsx-Supplementary_Table_6-Gene; 41598_2024_62296_MOESM2_ESM.xlsx-Supplementary_Table_6-ENSG

Genes (34): TERT, EGF, ERCC5, KDR, ERCC4, STYK1, ERCC2, LIG4, VTI1A, XRCC1, RBBP6, CFAP57, EFEMP1, ERCC1, CCDC43, SOX5, XRCC4, ETFA, SPOP, PHLDB1, RTEL1, WNK1, PARP1, EGFR, WNT9B, CARTPT, HOXC12, MGMT, ZBTB16, CHEK2, VEGFA, POLR3B, XRCC2, GSTP1
Column: 41598_2024_62296_MOESM2_ESM.xlsx-Supplementary_Table_8-Gene_symbol; 41598_2024_62296_MOESM2_ESM.xlsx-Supplementary_Table_8-Ensembl_Gene_ID

Paper: PMC11109329
